Paper: PMC3817404 (part 1 of 2)
Source: Rummagene, which extracts columns of genes from supplementary tables. Genes are given as human symbols even where the study used another organism, and not in the table's order.

Column: msb201354-s9.xlsx-KRAS_subnetwork_evidences-Gene_A
Caption: Supplementary Table 8
Genes (188): ACAD9, ACOX3, AHSA1, AK2, AMD1, ANAPC10, ANAPC4, ANKFY1, ARCN1, ASMT, ATP1A3, ATP6V1C1, BAZ2B, BRCA1, BRIX1, C1QBP, CASC3, CCT3, CDC5L, CDK12, CDK17, CFLAR, CKMT1B, CLDN11, CNIH1, CNOT1, COL12A1, COPA, CORO2A, CPSF1, CPVL, DBN1, DCTN5, DDR1, DDX18, DLG1, DNM2, DTYMK, EEF1A2, EIF2B1, EIF2B5, EIF4A3, EIF5, EIF6, ETV4, EVL, EXOSC10, FBLN1, FNTB, FOXL1, GCN1, GINS1, GLIS2, GMEB1, GRIN2B, GSK3A, GSTCD, H2BC14, HIVEP2, HRAS, HSPA5, KBTBD4, KEAP1, KIF12, KIF18A, KIF22, KRAS, LGALS8, LTA4H, MAFG, MAP3K1, MAP3K12, MAP3K6, MAPK6, MAPRE1, MCM2, MDC1, ME1, MED31, MFHAS1, MFN1, MICALL2, MRPL17, MTNR1A, MYD88, MYO9B, NAPA, NDFIP2, NEDD8, NFE2L3, NT5DC2, NUP93, NUP98, NXF1, OSBPL3, PAF1, PCSK4, PDPK1, PFDN6, PPP2CB, PRELID1, PRKCSH, PRPF31, PRSS21, PSD3, PSMA1, PSMB5, PSMB6, PSMC2, PSMC5, PTPN13, PTPN9, PTPRE, PUS7L, RAB13, RAD50, RAP2C, RBMXL2, RFC3, RPL15, RPL17, RPL18A, RPL23A, RPL24, RPL27, RPL31, RPL35, RPL35A, RPL37, RPL4, RPL7A, RPL8, RPL9, RPS15A, RPS16, RPS17, RPS3, RTF1, RUVBL2, SCYL3, SERPINB9, SFPQ, SGPP1, SNRNP70, SNRPA1, SNRPD2, SNRPD3, SNRPF, SPAG7, SSH3, SSU72, STAT2, STAT5B, STK32A, STRAP, SUB1, SURF4, SVIL, TAF1, TBC1D8, TCERG1, TCOF1, TEAD4, TFIP11, TLK2, TNFRSF12A, TRIM11, TRIM39, TRIO, TUBB6, UBE4A, UBR1, UCHL3, USP10, UTP15, UXS1, VPS25, VPS26A, VPS35, VPS36, XAB2, YBX1, YWHAE, YY1, ZNF189, ZNF202, ZNF263, ZNF337

Column: msb201354-s9.xlsx-KRAS_subnetwork_evidences-Gene_B
Caption: Supplementary Table 8
Genes (210): ACAD9, ACOX3, AHSA1, AK2, ALDH4A1, AMD1, ANAPC10, ANAPC4, ANKFY1, ARCN1, ATP1A3, ATP6V1C1, BAZ2B, BRCA1, BRCA2, BRIX1, C1QBP, CASC3, CCT3, CDC25C, CDC5L, CDK12, CHCHD2, CKMT1B, CLK2, CMPK1, CNIH1, CNOT1, COPA, CORO2A, CPSF1, CPVL, DDR1, DDX18, DIAPH2, DLG1, DNM2, DOCK3, EEF1A2, EIF2B1, EIF2B5, EIF4A3, EIF5, EIF6, EPHB2, EVL, EXOC1, EXOSC10, FNTB, FOXL1, GAB1, GCN1, GRIN2B, GSTCD, H2BC14, HDAC5, HIVEP2, HNRNPU, HOXD4, HSPA5, IREB2, ITGA3, KBTBD4, KEAP1, KIF12, KIF18A, KIF22, KRAS, LTA4H, MAP2K1, MAP3K1, MAP3K12, MAP3K6, MAPK6, MAPRE1, MCM2, MDC1, ME1, MED31, METAP2, MICALL2, MPC2, MPP2, MYO9B, NAB1, NDFIP2, NEDD8, NFE2L3, NHEJ1, NONO, NUP93, NXF1, OSBPL3, PAF1, PANK2, PCSK4, PCYT2, PDPK1, PEX13, PFDN6, PGAM1, PIK3CB, PIK3R4, PKNOX1, PORCN, PPP2CB, PRELID1, PRKCSH, PROM1, PRPF3, PRPF31, PSD3, PSMA1, PSMB5, PSMB6, PSMC2, PSMC5, PTPN13, PTPN9, PTPRE, PUM1, PUM2, PUS7L, PYGB, RAB13, RAD50, RAP2C, RBMXL2, RFC3, RPL11, RPL12, RPL15, RPL17, RPL18A, RPL23A, RPL24, RPL27, RPL31, RPL35, RPL35A, RPL37, RPL4, RPL7A, RPL8, RPL9, RPS15A, RPS16, RPS17, RPS19, RPS26, RPS3, RPS7, RTF1, RUVBL2, SAMM50, SCYL3, SERPINB5, SERPINB9, SF3B2, SFPQ, SFXN4, SGPP1, SIAH2, SLC10A7, SLC23A2, SLC71A2, SLC7A1, SLC9A1, SLC9A8, SMG5, SNRNP70, SNRPA1, SNRPD2, SNRPD3, SNRPF, SSH3, SSU72, STK32A, STRAP, SURF4, TAF1, TBC1D8, TEAD4, TFDP1, TFIP11, THOC1, TLK2, TOB1, TRAF5, TRIM11, TRIM39, TRIM41, TRNT1, TSPAN3, TUBB6, UBE4A, UBR1, USP10, VPS25, VPS26A, VPS35, VPS36, XAB2, YWHAE, ZC3H15, ZDHHC6, ZNF189, ZNF202, ZNF263, ZNF337

Column: msb201354-s9.xlsx-MUS81_subnetwork_evidences-Gene_A
Caption: Supplementary Table 8
Genes (235): ABCB8, ABCC4, ABCE1, ABI1, ACADVL, AIF1L, AKTIP, ALDH1A3, ALDH2, AP1M2, AP1S1, AP2A2, AP3S2, APPL1, APRT, ARL17A, ARL4D, ASXL1, ATF4, ATRX, ATXN7L1, BATF3, BAZ1A, BCAR1, BOP1, BPNT1, BRAF, BRD9, BTN2A2, BUB1, BUB3, CALM2, CCT5, CCT7, CDC42EP1, CDC7, CDK5RAP2, CEBPE, CEBPG, CFL2, CHAF1A, CHAF1B, CKAP5, COPS5, COPS6, COPS8, COPZ1, CPSF4, CREBBP, CRKL, CYP46A1, DAD1, DAXX, DCUN1D5, DDB1, DDB2, DDX23, DHX16, DHX38, DLG4, DNAJB6, DUS2, DYRK1A, ECT2, EEF1A2, EEF2, EIF2B3, EIF2B4, EIF4A1, EIF4E3, EIF5B, EPC1, EPRS1, ETNK2, FANCD2, FBXO31, FER, FTL, FZD1, FZD2, FZD8, GCH1, GDF7, GEMIN5, GLUD1, GNAI3, GPC3, GPD1, GPN1, GPN3, GRIN1, GRWD1, H1-5, H2AC21, HOMER3, HSP90AB1, HSPA8, HSPE1, HUS1, IL4I1, INSR, IRF6, ISL2, KCNQ4, KHSRP, KIF20A, KIF23, LANCL1, LASP1, LIG1, LTK, MAP2K4, MAP3K7, MAPK8IP3, MCM4, MCM5, MDFI, MED14, MMS19, MSH3, MUS81, MYD88, MYO9A, N4BP2, NAPB, NCK1, NFYA, NLGN2, NPC1, NSMCE4A, NTHL1, NUP54, OXSR1, PA2G4, PAFAH1B2, PCNA, PDE9A, PFDN2, PFDN6, PHF5A, PITRM1, PJA1, POLD1, POLD2, POLG, POLH, POLM, PPL, PPP1R7, PPP3CA, PPP3CC, PRDX3, PRKAR1A, PRMT1, PSMC4, PTPN1, PTPRA, PTPRF, RBM10, RBM28, RBMX, RFC1, RHOG, RIOK3, RIPK1, RIPK2, RPA1, RPA2, RPL30, RPL36A, RPS11, RSL1D1, SALL3, SCAP, SF3A2, SKP1, SLC2A1, SMARCA2, SNRPB2, SNRPD3, SNW1, SNX8, SOS2, SOX10, SPI1, SS18, SSU72, STK11, STUB1, STX12, STX4, SUB1, SUGT1, SUPT16H, SUPT5H, SUV39H1, SYT7, TBC1D25, TBCD, TBCE, TBPL1, TIMELESS, TOM1L1, TOP1, TOPBP1, TRAF6, TRIM15, TRIM72, TRIP6, TTK, TUBB, TUBG2, UBA52, UBR4, UIMC1, USP1, USP12, VAMP5, VCP, VPS29, WDR48, WNT7B, WNT9B, WRNIP1, XIAP, YARS1, YME1L1, ZBTB48, ZNF133, ZNF142, ZNF496, ZNF559, ZNF592, ZNF700, ZRANB2

Column: msb201354-s9.xlsx-MUS81_subnetwork_evidences-Gene_B
Caption: Supplementary Table 8
Genes (240): ABCB8, ABCE1, ABI1, ABTB1, ACADVL, AFAP1L1, AIF1L, AKTIP, ALDH16A1, ALDH1A3, ALDH2, AP1M2, AP1S1, AP2A2, AP3S2, APPL1, ARIH1, ARL17A, ARL4D, ASXL1, ATF4, ATF6B, ATXN7L1, BATF3, BAZ1A, BCAR1, BOP1, BPNT1, BRD9, BTN2A2, BUB1, BUB3, CALM2, CARS2, CBR3, CCT5, CD59, CDC7, CDK5RAP2, CEBPE, CFL2, CHAF1A, CHAF1B, CHERP, CKAP5, COPS5, COPS6, COPS8, CREBBP, CRKL, CRYZL1, CTNNBL1, CYP46A1, DAD1, DAXX, DCUN1D5, DDB1, DDB2, DDX52, DHX16, DLG4, DNAJB6, DUS2, DUS3L, DYRK1A, ECT2, EEF1A2, EEF2, EHD2, EIF2B4, EIF4A1, EIF4E3, EIF5B, EPRS1, ETNK2, EVI5L, FANCD2, FBXL4, FER, FOXRED2, FZD1, FZD2, FZD8, GCH1, GEMIN5, GLUD1, GMEB2, GNAI3, GPC1, GPC3, GPD1, GPN1, GPN3, GRAMD2B, GRIN1, H1-5, H2AC21, HOXA3, HSP90AB1, HSPA8, HSPE1, IGF2BP3, IL4I1, INSR, KIF20A, KIF23, LIG1, LMNB2, LRR1, LTK, LYPLA2, MAP2K4, MAP3K7, MAPK8IP3, MARK1, MBP, MCM4, MCM5, MDFI, MED14, MMS19, MRPL22, MSH3, MUS81, MYO9A, NAPB, NCK1, NDST1, NFYA, NMT2, NSMCE4A, NUDT4, NUP54, OXSR1, PA2G4, PAFAH1B2, PARN, PCNA, PDE9A, PFDN2, PFDN6, POLB, POLD1, POLD2, POLH, POLM, POLR3K, POU3F3, PPL, PPP1R7, PPP3CA, PPP3CC, PRDX3, PRKAR1A, PRMT1, PSMC4, PTPN1, PTPRA, PTPRF, RBM10, RBM28, RBMX, RFC1, RHOG, RIPK1, RPA1, RPA2, RPL30, RPL36A, RPS11, RPS27L, RSL1D1, SALL3, SAMD4B, SF3A2, SFPQ, SKP1, SLC2A1, SMARCA2, SNRPD3, SNW1, SNX8, SORBS3, SOS2, SOX10, SPI1, SPTBN1, SS18, SSU72, STK11, STUB1, STX12, STX4, SUGT1, SUPT16H, SUPT5H, SUV39H1, TBC1D17, TBC1D25, TBCD, TBCE, TBPL1, TIMELESS, TMLHE, TNS1, TOM1L1, TOP1, TOPBP1, TRAF6, TRAIP, TRIM15, TRIM24, TRIM72, TRIP6, TTK, TUBB, TUBG2, TWIST1, TXNL4A, UBA3, UBA52, USP1, VAMP5, VCP, VPS29, WDR36, WDR45B, WDR48, WNT9B, WRNIP1, XIAP, YARS1, YME1L1, ZBTB3, ZBTB48, ZNF142, ZNF496, ZNF559, ZNF592, ZNF700

Column: msb201354-s9.xlsx-PTEN_subnetwork_evidences-Gene_A
Caption: Supplementary Table 8
Genes (168): ADAM11, AMH, APAF1, APRT, ARF5, ARHGEF1, ARL4D, ARPC3, ATP5MG, ATP6V1B2, BATF3, BCAR1, BET1L, BICD2, CCN5, CD99, CDC34, CDKN1C, CEBPD, CEBPE, CEBPG, CHD1L, CLPB, COPB1, COPZ1, CTU1, CYB5R3, CYP26C1, CYP46A1, DAXX, DCTN2, DHCR7, DUSP7, DUX4, EFNA2, EIF1AX, EIF4A1, ENO2, EPHA2, EXO1, FOXQ1, FSCN1, FTSJ3, FZD7, GALT, GATA2, GDF7, GEMIN5, GGA2, GPSM1, GRIN1, GTF3C5, H2AC21, H2BC12, H2BC15, H4C11, HBP1, HIC1, HIVEP3, HLA-B, HM13, HRAS, HSPA1B, IFIH1, IL11, IL4R, INSL3, IRS1, ISL2, JPH4, KCNQ1, KIF20A, KREMEN2, LLGL2, LTK, MAFA, MARCKS, MARCKSL1, MED14, MPST, MTMR6, MYH9, MYO9A, NOTCH1, NPAS2, NUMBL, OGFOD1, PA2G4, PACSIN3, PARD6A, PCSK6, PDE9A, PELI3, PFN1, PGP, PITRM1, PLPP3, POLM, POLR2I, PPP1CA, PPP1CB, PPP1R7, PSMB2, PSMB4, PSMD12, PSMD2, PTEN, PXN, RAB5A, RAD21, RANGRF, RBBP7, RBM10, RCE1, RHBDD3, RHOB, RHOD, RHOF, RHOG, RNF126, RPA1, RPL37A, RPLP0, RPS11, RPS18, RPS21, SCAP, SCO2, SF3A2, SLC25A6, SMPD2, SNRNP200, SOCS1, SOX10, SPHK2, SRF, SRPK3, SSBP2, STAG2, STK3, STX12, SUV39H1, TAF10, TAPBP, TCF7, TFCP2L1, TFEB, TIRAP, TOMM70, TPD52L1, TRAF6, TRAP1, TRIM24, TRIM8, TRIP6, TTC31, UBE2D1, UBE2H, UFD1, USP5, VDR, WNT7B, WRAP53, WRNIP1, ZBTB41, ZFPM1, ZMIZ1, ZNF74

Column: msb201354-s9.xlsx-PTEN_subnetwork_evidences-Gene_B
Caption: Supplementary Table 8
Genes (205): AASS, ABAT, AGRN, AKR7A2, APAF1, APRT, ARHGEF1, ARPC3, ATG4B, ATP6V1B2, ATP7B, BATF3, BET1L, BICD2, BLOC1S1, BMAL1, BMP7, BOP1, BRF2, CARHSP1, CARS2, CBX4, CDC34, CDKN2A, CDX2, CEBPD, CEBPE, CERS2, CHD1L, CHERP, CIC, CKAP4, CLINT1, CLN8, COL6A2, COPB1, COPZ1, CTU1, CYB5R3, CYGB, CYP26C1, CYP46A1, DCTN2, DCXR, DUSP7, EFEMP2, EGR2, EIF4A1, ELOB, ENO2, EPHA2, ERAL1, ERH, EXO1, FBXO17, FBXO42, FOXQ1, FSCN1, FTSJ3, FUS, FZD7, GALT, GEMIN5, GGA2, GPD1L, GTF2F1, GTF3C4, GTF3C5, H1-4, H2AC21, H2BC12, H2BC15, H4C11, HAAO, HBP1, HIVEP3, HLA-B, HRAS, HSPA1B, IFIH1, IGF2, IL11RA, ILKAP, INSL3, IRF2BP2, IRS1, ISL2, JPH4, KCNQ1, KIF20A, KIF3B, KREMEN2, LIG1, LLGL2, LTK, MED14, MLLT6, MNX1, MPST, MRPS12, MT1F, MTG2, MTMR6, MYH9, MYL11, MYO9A, NDUFS7, NKX2-3, NOTCH1, NSUN5, NUMBL, OGFOD1, OSBP2, PA2G4, PACSIN3, PAQR4, PARD6A, PBX3, PCSK6, PDE9A, PEX10, PFN1, PGP, PITRM1, PKMYT1, PKP3, PLPP3, POLM, POLR2I, POLR3K, POU3F3, PPP1CA, PPP1CB, PPP1R7, PPP2R5E, PSMB2, PSMB4, PSMD12, PSMD2, PTEN, PXN, PYCARD, RAB5A, RAD21, RANGRF, RASAL1, RASSF2, RASSF7, RAX, RBBP7, RBM10, RCE1, RHBDD3, RHOB, RHOD, RHOF, RHOG, RNF126, RPA1, RPL13, RPL37A, RPLP0, RPS11, RPS18, RPS21, SCO2, SIX5, SLC12A2, SLC25A6, SLC38A9, SLC39A3, SMPD2, SNRNP200, SOX1, SOX10, SOX9, SPHK2, SRF, SRPK3, SS18L1, SSBP2, STAG2, STK3, STX12, SUV39H1, TAF10, TCF7, TFEB, TIRAP, TRADD, TRAF6, TRAP1, TRIM8, TRIP6, TTC31, UBASH3B, UBE2D1, UBE2H, USP5, VDR, WNT7B, WRAP53, YME1L1, ZFPM1, ZMIZ1

Column: msb201354-s9.xlsx-PTTG1_subnetwork_evidences-Gene_A
Caption: Supplementary Table 8
Genes (227): ACTR3B, ADAM11, ADAP2, AGO4, AIF1L, AIRE, ALDH1A3, ANAPC10, ANAPC2, ANKMY1, ANKRD13B, AP1G1, AP3S2, ARF5, ARHGAP45, ARL5B, ASGR1, ATP11C, ATP2B1, AURKA, AXL, BMAL1, BMP2K, BPNT1, BRAF, BUB1B, CAD, CAMK1G, CASP3, CBX7, CCNI, CDC23, CDC37L1, CDC42BPA, CDIPT, CDK2, CDK5RAP2, CEBPE, CEBPG, CHAF1A, CILK1, CLIP4, COPZ1, CREBBP, CSE1L, CSK, CSNK1E, CSNK2B, CYC1, CYP2W1, DAD1, DBN1, DBNL, DCTN1, DDB1, DHFR, DLG3, DSTN, DYRK2, DYRK3, EIF2AK2, ELP3, ENSA, EPB41, ERC1, ESPL1, ESYT1, EZR, FA2H, FBXO17, FBXW2, FBXW7, FOXF1, FOXRED2, FURIN, FXN, GCLC, GDF7, GGA2, GRK2, GTF3C5, H2BC12, H2BC15, HLX, HNF4A, HOXA5, HOXB7, IL4I1, INPPL1, IRS1, ITGAV, JAK1, KLHL13, KLHL34, KYAT3, LHX2, LRIG3, LRRC8A, LTK, LUC7L3, MAP3K3, MAPT, MARK2, MCM2, MCOLN1, MDC1, MELK, MOB1B, MOGS, MSH2, MTMR6, MYL11, MYO1B, MYO3B, NCOA2, NDUFS1, NFIL3, NFYC, NMT2, NUMA1, NUP54, OGFOD1, PA2G4, PAFAH1B2, PAFAH1B3, PDE9A, PDK2, PDK4, PELI3, PEX3, PGAM2, PIGT, PKN1, PLSCR3, PLSCR4, POLH, POLM, POLR3K, PPARGC1B, PPFIA3, PPIH, PPL, PPM1A, PPP4C, PRKAB2, PRKCQ, PRKCZ, PRKRA, PSMA2, PSMA3, PSMB2, PSMB3, PSMC2, PSMD1, PSMD3, PTCH1, PTPN2, PTRH1, PTTG1, RAB33B, RAB4B, RAB5A, RAB9A, RAPH1, RHOQ, RICTOR, RPE, RPS3, RPS6KC1, RRBP1, RRM1, SDHAF3, SH3BP2, SLC12A2, SLC16A7, SLC16A8, SLC66A2, SLC7A10, SMC2, SNW1, SNX8, SOAT1, SORBS3, SORL1, SOX10, SQLE, SRPK3, SS18, STK16, STK3, STX4, SYF2, TAF11, TAF4B, TFR2, THG1L, TJP2, TMEM33, TMF1, TOM1L1, TRAF6, TRIM15, TRIM24, TRIP10, TRMT5, TRPC4AP, TTC31, TUBB, TUBB3, UBC, UBE2E3, USP7, VCP, VDAC1, VEZF1, VPS8, XIAP, ZBTB41, ZBTB48, ZC3H13, ZMIZ1, ZNF142, ZNF266, ZNF317, ZNF337, ZNF496, ZNF574

Column: msb201354-s9.xlsx-PTTG1_subnetwork_evidences-Gene_B
Caption: Supplementary Table 8
Genes (248): ABAT, ACP1, ACTR3B, ACTR5, ADAM11, ADAP2, AGK, AGO4, AGRN, AIF1L, AIRE, AKAP8L, ALDH1A3, AMPD2, AMPD3, ANAPC10, ANAPC2, ANKMY1, ANKRD13B, AP1G1, AP3S2, ARF5, ARHGAP45, ARL5B, ASAP1, ASCC2, ASGR1, ATP11C, ATP2B1, AURKA, AXL, BMAL1, BMP2K, BPNT1, BRAF, BUB1B, CAD, CAMK1G, CASP3, CBX7, CCNI, CDC23, CDC37L1, CDC42BPA, CDIPT, CDK2, CDK5RAP2, CEBPE, CENPC, CHAF1A, CILK1, CLIP4, COPZ1, CPSF6, CREBBP, CSE1L, CSNK1E, CSNK2B, CYC1, CYP2W1, DAD1, DAP3, DBN1, DBNL, DCTN1, DCXR, DDB1, DENR, DHFR, DHRS11, DPP9, DSTN, DYRK2, DYRK3, EIF2AK2, ELOB, ELP3, ENAH, ENSA, EPB41, ESPL1, ESYT1, EZR, FA2H, FBXO17, FBXW2, FBXW7, FHOD3, FOXF1, FOXRED2, FURIN, FZD4, GCLC, GGA2, GIT2, GRK2, GTF3C4, GTF3C5, H2BC12, H2BC15, HBP1, HINT2, HNF4A, HOXB7, HPS5, IL4I1, IRS1, ITGA6, ITGAV, JAK1, KCNIP3, KLHL13, KLHL34, KYAT3, LHX2, LRIG3, LRRC8A, LTK, MAP3K3, MAPT, MARK2, MCM2, MDC1, MED9, MELK, MOGS, MPP3, MSH2, MTHFD2L, MTMR6, MYL11, MYO1B, MYO3B, NAPG, NCOA2, NFIL3, NMT2, NUMA1, NUP54, NUP88, OGFOD1, PA2G4, PAFAH1B2, PAFAH1B3, PARG, PDE9A, PDK2, PDK4, PEX3, PGAM2, PIGT, PKN1, PLPP3, PLSCR3, PLSCR4, PNPT1, POLH, POLR3K, PPFIA3, PPL, PPM1A, PPP1R12B, PPP4C, PRKCQ, PRKCZ, PRKRA, PSMA2, PSMA3, PSMB2, PSMB3, PSMC2, PSMD1, PSMD3, PTCH1, PTRH1, PTTG1, RAB33B, RAB4B, RAB5A, RAB9A, RHOQ, RNF141, RPE, RPS3, RPS6KC1, RRBP1, RRM1, RRM2, SAFB2, SERPINB8, SLC12A2, SLC16A8, SLC35A2, SLC66A2, SLC7A10, SMC2, SNW1, SNX8, SOAT1, SORBS3, SORL1, SOX10, SQLE, SRPK3, SSH2, STK16, STK3, STX4, TAF11, TAF4B, TBC1D16, TBC1D25, TFR2, TJP2, TMEM33, TMEM50A, TOM1L1, TRAF6, TRIM15, TRIM24, TRIP10, TRIP6, TRMT10C, TRMT5, TTC31, TUBB, UBAP2L, UBC, UBE2E3, USP7, VAT1, VCP, VDAC1, VDAC2, VEZF1, VPS8, WDR36, XBP1, ZBTB41, ZBTB48, ZMIZ1, ZNF142, ZNF207, ZNF266, ZNF317, ZNF337, ZNF496, ZNF574

Column: msb201354-s9.xlsx-P-Values_of_the_observed_cluste-Sub-Network; msb201354-s8.xlsx-interactions_with_evidences-Interactor_A
Caption: Supplementary Table 8
Genes (5): BLM, KRAS, MUS81, PTEN, PTTG1

Column: msb201354-s6.xlsx-RAW_data-Unnamed_1
Caption: Supplementary Table 5
Genes (134): ADAM10, ANAPC10, ASTL, ATXN3, BCAS2, BST2, CA1, CACNA2D3, CCT3, CD83, CELA1, CHCHD2, CLUL1, COCH, COL24A1, COLGALT2, CTDNEP1, CWC22, DIRAS3, DTYMK, DYDC2, EIF6, FANCD2OS, FGF7, FSD1L, GPC6, GSTM1, H3-3B, HAPSTR1, HKDC1, HSPA5, ID1, JAG2, JMJD4, KDM5B, KHDRBS2, KICS2, KIF18A, KMT2E, KRTAP3-2, LCE1B, LMLN, LMO7, LTA4H, MAGEC3, MAP2K1, MCM2, MDC1, MFHAS1, MMP23B, MOGAT1, MTNR1A, MUCL3, NAB1, NAPA, NFE2L3, NHEJ1, NMBR, NONO, NOXRED1, NUP98, NXF1, NXT2, ODAD1, P2RY4, P4HA3, PIGB, PLK1, PNPLA4, POC5, POLR2K, PPP2CB, PRPF3, PRPF31, PSMB5, PSMC2, RAP2C, RBBP8, RILPL2, RNFT1, ROCK1, RPL12, RPL17, RPL18A, RPL23A, RPL35, RPL37, RPL4, RPS15A, RPS19, RPS26, RPS3, RTL10, SERP1, SFPQ, SGIP1, SLC17A9, SLC9A8, SLITRK2, SNAPC3, SNRPD2, SNRPF, SNRPN, STK32A, SUB1, SVIL, SYT16, TAF1, TBC1D8, TEAD4, TEX11, TEX15, THOC1, TTC27, VWA5A, YY1, ZC3H15, ZFP37, ZFP82, ZNF124, ZNF136, ZNF154, ZNF202, ZNF263, ZNF337, ZNF442, ZNF45, ZNF606, ZNF620, ZNF623, ZNF764, ZNF80, ZNF83, ZNF90

Column: msb201354-s6.xlsx-RAW_data-Unnamed_21; msb201354-s5.xlsx-PTENvalidation-human_gene
Caption: Supplementary Table 5
Genes (198): ABAT, ACTL6B, ADAM32, AKNA, ALDH3B1, APOE, ARF5, ARPC3, B3GNT4, BEGAIN, BEND6, BLOC1S1, BOLA1, BOP1, BRD10, C1GALT1, CARS2, CCND2, CDC42EP5, CEBPD, CEBPG, CFB, CLU, COL4A1, COPZ1, CPPED1, CTAG2, CTU1, CUX2, CYB5R3, CYP46A1, DAXX, DUSP16, EIF4A1, EME2, ENO2, FBXL6, FIS1, FOLR3, FXYD1, GCKR, GDF7, GEMIN5, GLIS1, GNA15, GP9, GPAM, GPER1, GPR162, GPRC5C, GRK1, GTF2F1, GTF3C4, GTPBP8, H2AC21, H2BC15, H3C4, H3C6, H4C7, HAGHL, HBP1, HEATR6, HES5, HES6, HIC1, HMX1, HOXC9, IFIH1, INSL4, IRS1, JPH4, KCNE1, KIF19, KLF16, KRTAP10-12, KRTAP13-4, KRTAP4-2, LIG1, LLGL2, LTK, MAGEA12, MAGEA9, MAK, MIS18BP1, MOB3C, MTMR6, MXD1, MYBPH, MYL5, MYO3B, NDN, NDUFA13, NDUFS7, NOTCH1, NRTN, NSUN5, NT5C, OPRL1, OR2H1, OR52B6, OSBP2, OVOL2, OXTR, PA2G4, PARN, PBX3, PCDH1, PEX16, PIEZO2, PIGN, PKMYT1, PLPP3, POLM, POLR2L, POLR3K, POM121L12, POU3F3, PPP1R7, PPP2R5E, PSMB2, PSMB4, PXN, PYCR2, RAB5A, RANGRF, RASL10A, RASSF2, RBM10, RFTN1, RHOB, RHOD, RHOG, RHOH, RPA1, RPL37A, RPP25, RPRD1A, RPS11, RRM2, RUNX1T1, SDHC, SF3A2, SFTPC, SGCA, SLC25A6, SLC36A1, SLC39A3, SLC4A2, SLC4A8, SMU1, SNRNP200, SOCS1, SOD3, SOX10, SPOUT1, SRCAP, SRSF6, SSUH2, ST8SIA6, STAB2, STIL, STK3, STS, STX12, SUV39H1, TACSTD2, TAMALIN, TFEB, THBD, TOMM70, TOX2, TPD52L1, TRAF6, TRIM24, TRIM8, TRIP6, TRMT6, TSBP1, TTC31, TUBA1A, TWIST1, TXNDC11, UBAP2L, UBE2D1, WASHC5, WFDC8, WNT7B, WRNIP1, YME1L1, YPEL1, ZNF17, ZNF317, ZNF358, ZNF451, ZNF517, ZNF74, ZNF771, ZNRF4

Column: msb201354-s6.xlsx-RAW_data-Unnamed_41; msb201354-s5.xlsx-BLMvalidation-human_gene
Caption: Supplementary Table 5
Genes (225): ACTR5, ADAM7, AGAP3, AKR1B1, ALDH3B1, APOE, AQR, ARF5, ATP6V1G1, AXL, BEGAIN, BLOC1S1, BOLA1, BOP1, BRD10, CARS2, CBX6, CCND2, CCNL1, CD164L2, CDC40, CDCA4, CEBPD, CILK1, CNPY4, COL25A1, COLGALT2, COPZ1, CSGALNACT2, CSNK2B, CTU1, CUL5, CXCL12, CYP46A1, DBI, DDB1, DDB2, DDX23, DLC1, DNAJC12, DNASE2B, DPP9, DTYMK, ECM1, EDN1, EEF2, EIF3G, ELK4, ERCC6L, ESPL1, FANCG, FOXD3, FOXL2, FSHR, FUT9, GALR1, GDF7, GEN1, GGH, GP9, GPER1, GPRC5C, GRK1, GTF2F1, GTF3C4, H2AC13, H2AC18, H3C14, HACD3, HBP1, HES5, HES6, HLA-DQB1, HOXC9, HUS1, INS, INSM1, JAG2, JPH4, KARS1, KCNE1, KIF19, KLF16, KLF6, KRT7, KRTAP13-4, LANCL1, LTK, MAFF, MAK, MBP, MCM3, MDFI, MMS19, MMS22L, MORF4L2, MSRB2, MTMR6, MUC2, MYL5, MYO3B, NAPA, NAPG, NDUFA13, NDUFS7, NOTCH1, NRTN, NT5M, OLIG2, OPN4, OSBP2, OVOL2, PBX3, PCBP1, PCBP2, PELP1, PEX16, PIGB, PKMYT1, PLA2G7, PNN, POLR2L, POM121L12, POU3F3, PPA1, PRKCB, PRPF19, PRSS8, PSMB2, PSMC4, PSMD1, PSMD3, PTPA, RAB1A, RAD23B, RAD51, RAD52, RAMP1, RAMP3, RASL10A, RBBP8, RFC4, RGS18, RHOG, RHOH, RPA1, RPL14, RPL18, RPL19, RPL23A, RPL37, RPL37A, RPL7, RPP25, RPRD1A, RPS11, RPS14, RPS19, RPS27A, RPS3, RREB1, RRM1, SAE1, SF3A2, SFPQ, SFTPC, SGCA, SIX6, SLC22A12, SLC25A18, SLC25A6, SLC39A3, SMARCA2, SMU1, SNRNP200, SNW1, SOCS1, SOS2, SRP9, SRSF6, SSRP1, SSUH2, STAB2, STK3, STX4, SUPT5H, SUV39H1, SYT4, TACSTD2, TAF6, TEX15, TFDP3, TNNI3, TONSL, TOPBP1, TOX2, TPST2, TREX2, TRIM15, TRIM8, TRIP6, TTC17, TTL, TWIST1, UBB, UBE2Q1, URI1, USP39, VCP, VWCE, WFDC8, WNT7B, WRN, WWOX, XIAP, YME1L1, ZBTB48, ZFP69B, ZIM3, ZNF142, ZNF154, ZNF444, ZNF660, ZNF672, ZNRF4

Column: msb201354-s6.xlsx-RAW_data-Unnamed_61; msb201354-s5.xlsx-MUS81validation-human_gene
Caption: Supplementary Table 5
Genes (248): ABTB1, ACBD5, AGK, AKNA, ALDH2, ALMS1, ARIH1, ATF4, ATF6B, ATL1, ATRX, ATXN7L1, B3GNT4, BANF2, BLOC1S1, BMAL2, BOLA1, BOP1, BRAF, BRD10, BRD9, BRSK1, CARS2, CCND2, CCNL1, CCT7, CD164L2, CDC42EP5, CDC7, CDK5RAP2, CEBPG, CEP41, CFL2, CHAF1A, CHID1, CKAP5, CNPY4, COL25A1, COL4A1, COPZ1, CPPED1, CREBBP, CRYAB, CUX2, CXCL12, DAXX, DCAF17, DDB1, DDB2, DDX23, DEPDC4, DHX38, DHX57, DNAJB9, DNASE2B, DUS3L, EEF2, EFCAB13, EIF2AK3, EIF2B3, EIF3G, EIF4A1, EIF4E3, EIF5B, ELK4, ERCC1, ESPL1, ESRRG, ETNK2, ETV3, EYA4, F2RL2, F2RL3, FANCD2, FOXD3, FOXL2, FOXRED2, FUT9, FXYD1, GALR1, GCKR, GDF7, GEMIN5, GIT2, GLIS1, GMEB2, GPC3, GRAMD2B, GTF3C4, GTPBP8, H1-5, H2AC13, HACD3, HLA-DQB1, HOXA13, HSPE1, HUS1, IDH2, IFIT1B, INO80, INSR, IRF6, KCNE1, KCNQ3, KDM8, KHSRP, KIF19, KLF6, KPNA6, LANCL1, LILRA3, LRRTM2, LTK, LYRM4, MBP, MCM5, MDFI, METTL2A, MMS19, MMS22L, MSH3, MTCP1, MXD1, MXI1, NDUFS3, NFIX, NPM1, NPR2, NR1I3, NRTN, NT5C, NTHL1, NUDT4, OR51V1, PA2G4, PARN, PCNA, PCNX2, PIGB, PIWIL4, PLA2G2C, PLEK2, PLEKHH1, POLB, POLD1, POLD2, POLM, POLR2K, POLR2L, POLR3K, POM121L12, POU3F3, PPP1R7, PPP3CA, PRDX3, PRKCB, PSKH2, PSMC4, PTPRF, RAD52, RAMP1, RAMP3, RBM10, RBMX, RFC1, RFTN1, RGS18, RHOG, RHOH, RPA1, RPL36A, RPS11, RPS27L, RPS3, RUNX1T1, SAMD4B, SF3A2, SFPQ, SGCA, SMARCA2, SMU1, SNW1, SOS2, SOX10, SPI1, SREK1, SRP9, SRSF6, SS18, SSUH2, STIL, STX12, STX4, SUB1, SUPT16H, SUPT5H, SUV39H1, SYT4, TBPL1, TBX22, TCF20, TEX15, TFB1M, TIGD2, TIMELESS, TMEM147, TMEM209, TNNI3, TOPBP1, TOX2, TRAF6, TRIM15, TRIM24, TRIP6, TRMT6, TTC17, TUBB, TWIST1, TXNDC11, UBAP2L, UBR4, URI1, USP1, VCP, VWCE, WDR48, WNT7B, WRN, WRNIP1, XIAP, YME1L1, ZBTB48, ZFP1, ZNF121, ZNF133, ZNF142, ZNF155, ZNF165, ZNF17, ZNF181, ZNF248, ZNF358, ZNF496, ZNF559, ZNF560, ZNF592, ZNF654, ZNF688
